Paper: PMC10116945
Gene lists read by software from the paper's tables and supplementary files (Rummagene). Names were converted to human gene symbols, whatever the organism studied; row order is not kept.

Column: nihms-1881520.nxml--Biomarker
Genes (6): CRP, FCN2, ICAM1, SERPINA1, TIMP1, VEGFA
